Paper: PMC12132226 (part 9 of 10)
Gene lists read by software from the paper's tables and supplementary files (Rummagene). Names were converted to human gene symbols, whatever the organism studied; row order is not kept.

Column: media-1.xlsx-Cl_8-symbol
Genes (1804): A2ML1, AARS1, ABCA1, ABCB4, ABCB7, ABCC1, ABCC2, ABCC8, ABCE1, ABCF3, ABCG2, ABHD18, ACAA2, ACAD9, ACADL, ACADS, ACADVL, ACAT1, ACE, ACOT13, ACSL3, ACSL4, ACSS2, ACSS3, ACTB, ACTG1, ACTN1, ACTR10, ACTR2, ACTR3, ADA, ADAM10, ADAM23, ADARB2, ADD1, ADH5, ADRB2, ADSL, AFDN, AFG1L, AFG3L2, AGAP1, AGAP3, AGBL2, AGO1, AGO2, AGO3, AGPAT4, AGPS, AHCY, AHCYL2, AK1, AK2, AK5, AK7, AK9, AKAP17A, AKTIP, ALDH2, ALDH3B1, ALDH6A1, ALDH7A1, ALG1, ALKBH3, AMD1, AMPD2, AMT, ANAPC10, ANAPC4, ANK2, ANK3, ANKAR, ANKRD17, ANKRD44, ANKZF1, AP1M1, AP1S2, AP2A2, AP2M1, AP2S1, AP3B2, AP3D1, APAF1, APBA1, APEH, API5, APMAP, APP, AQP4, AQR, ARCN1, ARF1, ARF5, ARFGAP2, ARFGEF2, ARHGAP15, ARHGAP21, ARHGAP8, ARHGDIA, ARIH2, ARL16, ARL8B, ARMC2, ARMC6, ARPC5L, ARPP19, ASF1B, ASH1L, ASL, ASNSD1, ASPSCR1, ATAD1, ATAD3B, ATG3, ATIC, ATP10A, ATP10B, ATP1A1, ATP2B3, ATP5F1A, ATP5F1B, ATP5F1D, ATP5MC2, ATP5MG, ATP5PO, ATP6V0B, ATP6V0C, ATP6V1A, ATP6V1B2, ATP6V1C1, ATP6V1D, ATP6V1E1, ATP6V1G2, ATP8A1, ATP9B, B4GALT3, BACC1, BAK1, BANF1, BAP1, BARHL2, BAZ1B, BBOF1, BBS1, BBS2, BCAT1, BCHE, BCL2L1, BCL7A, BEST2, BIRC6, BKGD, BMS1, BPTF, BRAP, BRD3, BRD7, BRF1, BRSK2, BSG, BTAF1, BTBD10, BTF3, BTRC, BUD31, C1QTNF3, C1orf50, C2CD3, CA10, CA13, CACNA1H, CACNA2D2, CACNA2D3, CACNB1, CACTIN, CACYBP, CADPS, CALM2, CALR, CALU, CAMK2D, CAMSAP2, CANX, CAP1, CAPN3, CAPN9, CAPRIN1, CAPSL, CAPZA2, CAPZB, CARHSP1, CASD1, CASK, CASP7, CASZ1, CATIP, CAV1, CAV3, CBFB, CBL, CBR1, CBX1, CBX3, CC2D1A, CC2D2A, CCAR1, CCDC13, CCDC146, CCDC170, CCDC191, CCDC28B, CCDC33, CCDC39, CCDC40, CCDC57, CCDC63, CCDC66, CCDC77, CCDC81, CCDC88A, CCDC93, CCNG2, CCNK, CCNL1, CCNQ, CCNT2, CCNY, CCT2, CCT4, CCT5, CCT6A, CCT7, CD151, CD63, CD9, CDC37, CDC42, CDC42BPA, CDC50A, CDC5L, CDIP1, CDK11B, CDK12, CDK18, CDK5R1, CDKL1, CDV3, CELF2, CELF5, CELSR1, CEP120, CEP131, CEP135, CEP162, CEP290, CEP43, CEP78, CEP83, CEP89, CEP95, CERK, CERS2, CERT1, CETN1, CFAP100, CFAP107, CFAP157, CFAP161, CFAP210, CFAP276, CFAP298, CFAP43, CFAP44, CFAP45, CFAP52, CFAP53, CFAP54, CFAP57, CFAP58, CFAP65, CFAP70, CFAP74, CFAP91, CFL1, CHAC1, CHAT, CHD2, CHD4, CHD6, CHD9, CHERP, CHMP2A, CHMP3, CHMP4A, CHMP5, CHMP6, CHORDC1, CHRNA4, CIMAP1A, CIMIP5, CIMIP7, CISD2, CKAP5, CLASRP, CLCA4, CLIC4, CLINT1, CLIP1, CLK2, CLK4, CLPTM1, CLPX, CLSTN1, CLSTN2, CLTA, CLTC, CLUH, CLXN, CNBP, CNIH1, CNNM2, CNOT1, CNOT4, CNOT6, CNOT7, CNP, CNTN2, CNTRL, COA6, COASY, COG1, COG5, COL11A1, COL11A2, COL1A1, COL24A1, COL4A1, COL5A2, COPA, COPB1, COPB2, COPS2, COPS3, COPS6, COPS7B, COPZ1, COQ2, COQ5, CORO1C, COTL1, COX4I2, COX5A, CPD, CPE, CPEB3, CPNE5, CPNE9, CPOX, CPPED1, CPSF3, CREB3L1, CREBBP, CRKL, CROCC, CRYL1, CS, CSDE1, CSK, CSNK1A1, CSNK2A1, CSNK2B, CSTF2, CTNNB1, CTNNBL1, CTPS1, CTR9, CTSD, CTTN, CUX1, CWC15, CXorf58, CYB5A, CYB5R4, CYC1, CYCS, CYFIP2, CYLD, DAB2IP, DAD1, DAGLB, DAPK1, DAXX, DAZAP1, DBI, DBNL, DCC, DCDC2, DCP1A, DCTN1, DDOST, DDX1, DDX17, DDX21, DDX23, DDX39B, DDX3X, DDX4, DDX46, DDX5, DDX6, DENND5B, DESI2, DGKI, DGKQ, DHX38, DHX58, DHX8, DHX9, DIP2A, DIP2C, DLAT, DLD, DLG2, DLL1, DMD, DMXL1, DNA2, DNAAF3, DNAAF4, DNAH1, DNAH10, DNAH3, DNAH5, DNAH6, DNAH7, DNAH9, DNAI1, DNAJA1, DNAJA3, DNAJA4, DNAJB1, DNAJB8, DNAJC1, DNAJC11, DNAJC2, DNAJC25, DNAJC3, DNAJC7, DNAJC8, DNAL4, DNALI1, DNLZ, DNM1, DNM3, DOC2B, DOCK1, DOCK9, DOHH, DOT1L, DPP3, DPP6, DPY30, DPYSL2, DPYSL3, DPYSL5, DRC1, DRC10, DRC11, DRC2, DRC4, DRC7, DSCAM, DST, DTHD1, DTNA, DTYMK, DUS2, DUSP10, DVL2, DYM, DYNC1H1, DYNC1I1, DYNC2H1, DYNC2I1, DYNLL1, DYNLRB2, DYNLT1, DYNLT2B, DYNLT4, DYNLT5, DYRK1A, DYSF, DZANK1, E2F4, ECE2, EDC4, EDF1, EEF1A1, EEF1B2, EEF1G, EFCAB5, EFCAB6, EFHC1, EFTUD2, EGFLAM, EGR1, EIF1AX, EIF1B, EIF2S3, EIF3A, EIF3B, EIF3C, EIF3D, EIF3E, EIF3F, EIF3H, EIF3I, EIF3K, EIF3M, EIF4A3, EIF4E1B, EIF4G1, EIF4G2, EIF4G3, EIF4H, EIF5, EIF5A, EIF5AL1, EIF5B, ELAPOR2, ELAVL4, ELMO2, ELOC, ELOVL3, EMC1, EMC10, EMC2, EMC3, EMC4, EML1, EML6, ENO1, ENPP4, ENPP6, ENY2, EPB41, EPB41L2, EPB41L3, EPC1, EPN2, EPRS1, EPS15L1, EPS8L1, ERAP2, ERBB4, ERC1, ERH, ERLIN2, ESD, ETF1, ETFB, EWSR1, EXD2, EXO1, EXOC1, EXOC2, EXOC3, EXOSC7, FABP3, FABP7, FAF1, FAF2, FAM120B, FAM135A, FAM227B, FAM32A, FANK1, FARP2, FARS2, FAT1, FAU, FBN2, FBXW11, FERMT2, FEZ1, FGFR1OP2, FGFR4, FHIP1A, FHL2, FKBP15, FKBP1B, FKBP2, FKBP4, FKBP8, FLII, FLOT1, FLOT2, FMNL2, FNDC3A, FRYL, FSCN1, FTCD, FTH1, FTSJ3, FUT8, FXR2, FYN, FZD4, GABARAP, GANAB, GAPDH, GAR1, GART, GATM, GCC1, GCC2, GCLM, GCN1, GDI1, GFM1, GFPT2, GGT1, GHITM, GK, GLG1, GLIPR1, GLIPR1L1, GLIPR2, GLRA2, GLRA3, GLUD1, GLUL, GMFB, GMIP, GNA13, GNAL, GNAO1, GNAQ, GNAS, GNB4, GNG12, GNG7, GORASP2, GOT1, GOT2, GPATCH1, GPATCH4, GPC4, GPC6, GPCPD1, GPD1, GPD2, GPI, GPR107, GPX4, GRAMD1A, GRIA1, GRIK2, GRIK3, GRIN1, GRIN3A, GRK6, GRPEL1, GSTM4, GTF2A2, GTF2B, GTF3C5, GTPBP1, GTPBP4, GYG2, H2AC1, H2AC20, H3-3A, H4C1, HADHA, HCN1, HDAC2, HDAC8, HDLBP, HEATR4, HEATR5B, HECTD1, HELZ, HELZ2, HERC2, HERPUD1, HEXB, HID1, HIP1, HK2, HM13, HMCN1, HMG20A, HMGB1, HMGB2, HNRNPA2B1, HNRNPD, HNRNPDL, HNRNPF, HNRNPL, HNRNPUL1, HOXC6, HPCAL1, HPGDS, HSBP1, HSD17B10, HSD17B12, HSF1, HSP90AA1, HSP90B1, HSPA4L, HSPA5, HSPA8, HSPA9, HSPD1, HSPE1, HSPG2, HTATIP2, HTR1A, HTT, HUWE1, HYDIN, HYPK, IDE, IDH2, IFT140, IFT172, IFT20, IFT43, IFT57, IFT74, IGFALS, IKBKE, IKZF1, ILK, ILKAP, IMPA1, IMPDH1, INO80, INPP5A, INPP5F, INSR, INTS13, INTS6L, IPMK, IPO5, IPO7, IQUB, ISCU, ITGA5, ITGA8, ITGB1, ITPK1, ITSN1, IVNS1ABP, IWS1, JADE1, JPH3, KARS1, KAT5, KATNIP, KCNAB2, KCNH3, KCNH7, KCNIP1, KCNMA1, KCNN3, KCNQ1, KDELR2, KDM1A, KDM1B, KDM2B, KDM3A, KDM5D, KDM6A, KEAP1, KHDRBS2, KHNYN, KHSRP, KIAA0513, KIF12, KIF15, KIF17, KIF19, KIF1A, KIF1B, KIF26A, KIF27, KIF3A, KIF3B, KIF5B, KIFBP, KLC2, KLKB1, KMT2C, KMT5A, KMT5B, KPNA4, KRR1, KRTCAP2, L2HGDH, LAMA1, LARP1, LARP1B, LARS1, LASP1, LBR, LCLAT1, LCMT2, LEMD3, LENG8, LEO1, LETM1, LHFPL6, LIAS, LIFR, LIMS1, LIN37, LIN54, LIN7B, LIN9, LMNA, LMO1, LNX2, LONP1, LOXHD1, LRBA, LRP4, LRP5, LRRC4, LRRC45, LRRC47, LRRC4B, LRRC59, LRRC71, LRRCC1, LRRFIP2, LRWD1, LSM1, LSM14A, LTA4H, LTN1, LUC7L, LUC7L3, LYPLA1, LZIC, LZTFL1, MACF1, MACO1, MADD, MAEA, MAGOHB, MAN2A1, MAN2C1, MANF, MAP3K1, MAP3K11, MAP3K2, MAP3K3, MAP3K4, MAP3K5, MAP3K7, MAP4K3, MAP4K5, MAPK10, MAPK11, MAPK13, MAPKBP1, MAPRE1, MARCHF5, MARK2, MARK3, MAT2A, MBD3, MBLAC1, MCC, MCM5, MCM6, MCU, MDH1, MDH2, MDN1, ME1, MEAF6, MEIS2, METAP2, METTL14, METTL25, METTL3, MFAP1, MFN1, MFN2, MGST3, MIB1, MICOS10, MIEN1, MIF, MIIP, MIMS1, MLF1, MLX, MNAT1, MNS1, MORC2, MORF4L1, MORN3, MOV10L1, MPDZ, MPP2, MPPED1, MRAS, MRC1, MRC2, MROH1, MRPL12, MRPS16, MRPS25, MRPS35, MRPS5, MRPS9, MSH4, MSH6, MSI1, MSI2, MSN, MT-CO1, MT-CO2, MT-ND2, MT-ND4, MT-ND5, MTA3, MTHFD1, MTREX, MTRFR, MTSS1, MTSS2, MVP, MYCBP, MYCBP2, MYEF2, MYG1, MYH11, MYL1, MYL12B, MYL6B, MYL9, MYO15A, MYO1E, MYO6, MYO7A, MYOF, NAA15, NAA20, NAA40, NACA, NALCN, NAMPT, NAP1L1, NAPEPLD, NARS1, NAV2, NCAM1, NCAPD2, NCAPH, NCBP1, NCK2, NCLN, NCOA5, NCOR1, NCSTN, NDRG1, NDUFA12, NDUFA13, NDUFA6, NDUFA8, NDUFA9, NDUFAF3, NDUFB5, NDUFB8, NDUFB9, NDUFS1, NDUFS4, NDUFS5, NDUFV1, NECAP1, NEDD8, NEK1, NEK7, NEK8, NELL2, NEMF, NEO1, NEURL1B, NF1, NFAT5, NFIX, NFX1, NICN1, NIPBL, NIPSNAP1, NISCH, NKAP, NKX2-4, NLK, NME1, NME2, NME8, NNT, NOMO2, NOP10, NOP56, NOSTRIN, NOTCH2, NPEPPS, NPHP1, NPR1, NR2C1, NRBP2, NRXN1, NSA2, NSD1, NSF, NSUN7, NT5C2, NTMT1, NTN1, NUB1, NUBP2, NUCB1, NUCLEOLIN, NUDC, NUDCD1, NUDCD3, NUDT18, NUDT9, NUP205, NUP210, NUP50, NVL, ODAD3, ODAD4, ODC1, OGDHL, OGFR, OGT, OLA1, OMA1, ONECUT1, OPLAH, ORAI2, OSBP2, OSBPL2, OSBPL9, OTOF, OTUD5, OTUD7B, OXA1L, OXCT1, OXR1, P2RX4, P4HB, PA2G4, PABPC4, PACRG, PAFAH1B1, PAFAH1B3, PAK1, PAK3, PAN3, PAPSS2, PARP2, PARP3, PARVB, PBRM1, PBX3, PCCA, PCCB, PCDH1, PCDH11X, PCDH11Y, PCDH18, PCDH9, PCDHB10, PCDHGA10, PCK1, PCK2, PCNA, PCSK1, PCSK2, PDCD11, PDCD4, PDE2A, PDE4D, PDHB, PDIA3, PDIA5, PDS5B, PELI2, PELO, PFDN2, PFDN4, PFDN6, PGBD3, PGD, PGK1, PGLYRP2, PGM1, PGM2, PGRMC2, PHACTR4, PHAX, PHB1, PHF10, PHF7, PHKB, PHKG1, PHTF2, PI16, PI4KA, PICK1, PIGP, PIGT, PIK3C3, PIM1, PITPNA, PIWIL1, PKD1L2, PKD2, PKD2L1, PKM, PKN2, PLAC8L1, PLCB4, PLCE1, PLEKHM3, PLK1, PNKP, PNN, PNPLA7, POGK, POLA1, POLG, POLH, POLR2A, POLR2B, POLR2K, POLRMT, POR, POU4F3, PPEF1, PPFIA2, PPFIBP1, PPIB, PPIG, PPIL4, PPM1A, PPP1CA, PPP1R12B, PPP2CA, PPP2R1A, PPP2R2A, PPP3CA, PPP3R1, PPP4R3A, PRDX2, PRDX3, PRDX5, PRELID3B, PREP, PRKACA, PRKAR1B, PRKAR2A, PRKCA, PRKCI, PRKCSH, PRKDC, PRKG1, PRMT1, PRMT8, PRP4K, PRPF19, PRPF38A, PRPF38B, PRPF6, PRPF8, PRPS1, PRSS12, PRXL2B, PSD3, PSENEN, PSMA4, PSMB1, PSMB4, PSMB7, PSMC4, PSMC5, PSMC6, PSMD1, PSMD12, PSMD13, PSMD14, PSMD3, PSMD4, PTBP1, PTK7, PTP4A1, PTPN23, PTPN4, PTPRN2, PTPRS, PTRH2, PURA, PUS3, PYGM, QDPR, QPRT, RAB11A, RAB11FIP3, RAB1A, RAB28, RAB2A, RAB34, RAB39B, RAB3C, RAB7A, RAB8A, RABGAP1L, RAC1, RAC2, RACK1, RAD21, RAD23A, RAD50, RAD54L2, RAF1, RALA, RALGAPA1, RAN, RANBP10, RAP1B, RARS1, RASGRF1, RASSF1, RASSF8, RBBP5, RBBP6, RBBP7, RBCK1, RBM10, RBM15, RBM18, RBM22, RBM25, RBM39, RBM4, RBM48, RBM8A, RBPMS, RBSN, RBX1, RCC1, RCN1, RCN2, RECQL, RECQL5, REEP6, RERE, REV1, RGS5, RHOA, RIBC2, RIC1, RIGI, RIIAD1, RILPL1, RIMS2, RIOK2, RIPOR2, RMDN1, RMND1, RNASEH1, RNF123, RNF150, RNF185, RNF217, RNF31, RNF40, ROBO3, RPGRIP1L, RPL11, RPL12, RPL13, RPL13A, RPL17, RPL18, RPL18A, RPL19, RPL21, RPL22, RPL23, RPL23A, RPL24, RPL26, RPL27, RPL27A, RPL28, RPL29, RPL3, RPL30, RPL31, RPL32, RPL35A, RPL36, RPL36A, RPL37A, RPL38, RPL39, RPL5, RPL6, RPL7, RPL7A, RPL8, RPL9, RPLP0, RPLP1, RPLP2, RPN1, RPN2, RPS10, RPS11, RPS12, RPS13, RPS14, RPS15, RPS15A, RPS16, RPS17, RPS19, RPS2, RPS20, RPS21, RPS23, RPS25, RPS28, RPS3, RPS3A, RPS4Y1, RPS5, RPS6KB2, RPS7, RPS8, RPS9, RPSA, RRM1, RRS1, RSBN1L, RSPH1, RSPH14, RSPH3, RSPH4A, RSPH6A, RSPH9, RSRC2, RTF1, RTN1, RUNDC1, RUSF1, RUVBL1, RUVBL2, RYK, RYR2, SALL4, SAP18, SAR1A, SARAF, SARM1, SARNP, SART1, SART3, SAXO2, SBF2, SCAMP1, SCAP, SCAPER, SCFD1, SCGN, SCLT1, SCNN1A, SCO1, SCYL2, SDAD1, SDCBP, SDHA, SDHAF2, SDHB, SDHC, SDHD, SDR16C5, SDSL, SEC11C, SEC13, SEC24C, SEC31A, SEC61B, SEC61G, SEC62, SECISBP2L, SEL1L, SEL1L3, SELENOF, SELENOT, SELENOW, SEPHS1, SEPTIN11, SEPTIN4, SEPTIN5, SEPTIN7, SERP2, SET, SETD2, SETMAR, SF1, SF3A1, SF3A2, SF3A3, SF3B1, SF3B2, SF3B3, SF3B5, SF3B6, SFSWAP, SGSM1, SGTB, SHANK2, SHANK3, SIDT1, SIN3A, SKI, SKP1, SLC12A5, SLC12A9, SLC15A2, SLC25A12, SLC25A30, SLC25A51, SLC2A3, SLC30A2, SLC30A6, SLC30A9, SLC35E1, SLC38A11, SLC39A7, SLC40A1, SLC46A3, SLC4A10, SLC4A11, SLC60A1, SLC6A5, SLC9B2, SLMAP, SLU7, SMAD3, SMARCA1, SMARCA4, SMARCA5, SMARCB1, SMARCC2, SMARCD1, SMC1A, SMC3, SMC4, SMDT1, SMG6, SMO, SMYD1, SNAP25, SND1, SNRNP200, SNRNP70, SNRPB, SNRPC, SNRPD2, SNRPD3, SNRPE, SNRPF, SNTB1, SNW1, SNX2, SNX25, SNX27, SNX32, SOAT1, SOD2, SORT1, SOX2, SPAG1, SPAG17, SPAST, SPCS1, SPCS2, SPCS3, SPEF2, SPEN, SPG7, SPON1, SPR, SPTAN1, SPTBN1, SPTLC1, SPTLC2, SRCAP, SRGAP1, SRGAP3, SRP68, SRP72, SRPK3, SRPRA, SRPRB, SRRT, SRSF1, SRSF10, SRSF4, SRSF6, SSR1, SSR2, SSR3, SSRP1, ST13, STAM2, STIL, STIM1, STIP1, STK10, STK3, STK36, STK38L, STK39, STK4, STOM, STOML3, STPG4, STRIP1, STRN, STT3A, STUM, STXBP1, STXBP2, STXBP5, SUCLA2, SUCLG2, SUGCT, SUGP1, SUGT1, SUPT16H, SUPT5H, SUPT6H, SUV39H1, SUZ12, SYAP1, SYK, SYMPK, SYN2, SYNE1, SYNGR2, SYP, SYT1, SYT11, SYT14, SYT9, TAB1, TAF1, TAGLN3, TAOK1, TAOK2, TARDBP, TBC1D13, TBC1D30, TBC1D31, TBCA, TBL2, TCEA2, TCHP, TCP1, TDRKH, TECR, TEKT1, TEKT2, TEKT3, TEKT4, TENM2, TENT4A, TENT5C, TENT5D, TEP1, TEX2, TEX9, TH, THOC1, THOC2, THOP1, TIA1, TIGD1, TIGD6, TIMCC, TKT, TLE3, TLN1, TM2D1, TM9SF4, TMBIM1, TMED10, TMED4, TMED7, TMEM115, TMEM129, TMEM14C, TMEM184C, TMEM222, TMEM258, TMEM50B, TMEM8B, TMPRSS2, TMPRSS9, TNIK, TOB2, TOGARAM1, TOMM20, TOMM40, TOMM70, TOP1, TOP2A, TP63, TPD52L2, TPGS1, TPI1, TPK1, TPM1, TPM3, TPP2, TPR, TPRG1, TPT1, TRA2A, TRA2B, TRAF2, TRAF3, TRAF4, TRAF5, TRAF6, TRAM1, TRAP1, TRAPPC11, TRAPPC5, TRHDE, TRIM9, TRIO, TRIP11, TRIP12, TRMT1L, TRMU, TRPA1, TRPC6, TRPM2, TRPM3, TRPM7, TRPT1, TSFM, TSGA10, TSPAN11, TSPAN17, TSPAN9, TSPOAP1, TSTD1, TTC38, TTLL7, TTN, TUBA1A, TUBA1C, TUBB4B, TUFM, TUSC3, TWF1, TXLNA, TXN, TXNDC9, TXNRD1, TXNRD2, U2AF2, U2SURP, UBA1, UBA52, UBA6, UBAC1, UBB, UBE2B, UBE2D2, UBE2G1, UBE2G2, UBE2I, UBE2L3, UBE2M, UBE2N, UBE2V1, UBE2Z, UBE4A, UBL5, UBR2, UBR3, UBR4, UBR5, UBXN4, UCHL3, UCHL5, UFC1, UFSP2, UNC13B, UNC50, UNC5B, UNC80, UNG, UPF3B, UQCC1, UQCRC1, UQCRFS1, UQCRQ, USP14, USP2, USP5, USP6NL, USP7, UTP14A, VAMP1, VAPA, VBP1, VCP, VDAC1, VDAC2, VMP1, VPS11, VPS13C, VPS28, VPS29, VPS35, VPS45, VPS4A, VPS51, VWA3A, VWA3B, VWA5A, WAPL, WASL, WDFY3, WDR46, WDR47, WDR49, WDR70, WDR81, WDR83OS, WDR86, WHRN, WNK1, WWOX, XBP1, XIRP2, XPA, XRCC5, XRN1, XRN2, YBX2, YBX3, YIF1B, YIPF1, YIPF3, YME1L1, YPEL5, YTHDC1, YTHDF2, YWHAE, YWHAZ, ZBED1, ZBED5, ZBED8, ZC2HC1A, ZC3H12C, ZCCHC9, ZCWPW1, ZDHHC2, ZDHHC3, ZFAND5, ZFR, ZGPAT, ZMPSTE24, ZMYM2, ZMYND11, ZNF207, ZNF226, ZNF333, ZNF346, ZNF878, ZNFX1, ZNRD2, ZRANB1, ZRANB2, ZRSR2

Column: media-1.xlsx-Cl_9-symbol
Genes (2170): A2ML1, AARS1, AASDHPPT, ABCA1, ABCB10, ABCB4, ABCB8, ABCC1, ABCC2, ABCC3, ABCD4, ABCE1, ABCF3, ABCG2, ABHD11, ABHD18, ABI2, ABL1, ABLIM1, ACAA2, ACAD9, ACADL, ACADVL, ACAT1, ACE, ACER3, ACSL3, ACSL4, ACSS2, ACSS3, ACTB, ACTG1, ACTN1, ACTN2, ACTR10, ACTR2, ACTR3, ADA, ADAM10, ADAM23, ADAMTSL3, ADAR, ADARB2, ADD1, ADH5, ADSL, AFDN, AFG1L, AFG3L2, AGAP1, AGAP3, AGBL2, AGL, AGO1, AGO2, AGO3, AGPAT5, AHCY, AHCYL2, AK1, AK2, AK5, AK7, AK9, AKAP17A, ALDH2, ALDH3B1, ALDH6A1, ALDH7A1, ALG1, ALG11, ALKBH3, ALPG, AMMECR1L, AMT, ANAPC2, ANAPC4, ANK2, ANK3, ANKMY2, ANKRD16, ANKRD17, ANKRD39, ANKRD44, ANKRD50, ANO8, ANOS1, AP1M1, AP1S2, AP2A2, AP2M1, AP3B2, AP3D1, AP3S1, APAF1, APBA1, APEH, API5, APMAP, APP, AQP4, AQR, ARCN1, ARF1, ARF5, ARF6, ARFGAP2, ARFGEF2, ARHGAP15, ARHGAP21, ARHGAP24, ARHGAP8, ARHGDIA, ARID2, ARIH2, ARL16, ARL6IP1, ARL8B, ARPC3, ARPC5L, ARPP19, ARVCF, ASCC1, ASF1B, ASH1L, ASIC5, ASL, ASNSD1, ASPSCR1, ATAD1, ATAD3B, ATG3, ATIC, ATM, ATP10A, ATP10B, ATP11A, ATP11B, ATP13A1, ATP1A1, ATP1A3, ATP2A1, ATP2B3, ATP5F1A, ATP5F1B, ATP5MC2, ATP5MG, ATP5PO, ATP6V0B, ATP6V0C, ATP6V1B2, ATP6V1C1, ATP6V1E1, ATP6V1G2, ATP8A1, ATP9B, ATR, ATRAID, AXIN1, BAK1, BANF1, BAP1, BAZ1B, BBOF1, BBS2, BCAT1, BCKDK, BCL2L1, BCL7A, BEST2, BEST3, BIRC6, BKGD, BLTP3B, BMS1, BOLA3, BPTF, BRAP, BRCA2, BRD3, BRD4, BRD7, BRF1, BRSK2, BTAF1, BTBD10, BTF3, BTRC, BUD31, C1GALT1, C1QTNF3, C1orf50, C2CD3, CA13, CAB39L, CACNA1C, CACNA1H, CACNA2D2, CACNA2D3, CACNB1, CACTIN, CACYBP, CAD, CADPS, CALM1, CALM2, CALR, CALU, CAMK2D, CAMK4, CAMSAP1, CAMSAP2, CANX, CAP1, CAPN3, CAPN9, CAPRIN1, CAPSL, CAPZA2, CASD1, CASK, CASP6, CASP7, CASZ1, CATIP, CAV1, CAV3, CBFB, CBL, CBLL1, CBR1, CBX1, CBX3, CC2D1A, CC2D2A, CCAR1, CCDC124, CCDC146, CCDC170, CCDC180, CCDC191, CCDC28B, CCDC33, CCDC39, CCDC40, CCDC57, CCDC63, CCDC81, CCDC88A, CCDC93, CCNG2, CCNK, CCNL1, CCNQ, CCNT2, CCNY, CCT2, CCT4, CCT5, CCT6A, CCT7, CD151, CD63, CD81, CD82, CD9, CDC37, CDC42, CDC42BPA, CDC50A, CDC5L, CDIP1, CDK11B, CDK12, CDK14, CDK18, CDK2AP2, CDK5RAP3, CDKL1, CDV3, CELF2, CELF5, CELSR1, CEP131, CEP135, CEP162, CEP290, CEP43, CEP83, CEP89, CERS2, CERT1, CETN1, CFAP100, CFAP107, CFAP157, CFAP210, CFAP251, CFAP298, CFAP43, CFAP44, CFAP45, CFAP52, CFAP53, CFAP54, CFAP57, CFAP58, CFAP70, CFAP91, CFDP1, CFL1, CHAC1, CHAT, CHCHD7, CHD2, CHD4, CHD6, CHD9, CHDH, CHERP, CHIC2, CHML, CHMP1B, CHMP2A, CHMP3, CHMP4A, CHMP5, CHMP6, CHN2, CHORDC1, CHP1, CHRNA3, CHRNA4, CHRNA9, CHRNB4, CHTF18, CIMAP1A, CIMAP2, CIMIP5, CISD2, CKAP5, CLASRP, CLCA4, CLEC18B, CLHC1, CLIC1, CLIC4, CLINT1, CLIP1, CLK2, CLK4, CLPTM1, CLPX, CLSTN1, CLSTN2, CLTA, CLTC, CLUH, CMC1, CMPK1, CNBP, CNEP1R1, CNKSR3, CNN1, CNN2, CNNM2, CNOT1, CNOT11, CNOT4, CNOT6, CNOT7, CNTN2, CNTRL, COA6, COASY, COG2, COG5, COL11A1, COL11A2, COL1A1, COL1A2, COL24A1, COL4A1, COL5A2, COLGALT1, COMMD7, COPA, COPB1, COPB2, COPS2, COPS3, COPS5, COPS6, COPS7B, COPZ1, COQ2, COQ5, COQ6, CORO1B, CORO1C, COTL1, COX19, COX4I2, COX5A, CPA4, CPE, CPLX1, CPNE5, CPOX, CPPED1, CPS1, CPSF3, CPT1B, CREB3L1, CREBBP, CRHR1, CRIPT, CRKL, CROCC, CRYL1, CS, CSDE1, CSE1L, CSK, CSNK1A1, CSNK1G1, CSNK2A1, CSNK2B, CSTF2, CSTF3, CTNNA1, CTNNAL1, CTNNB1, CTNNBL1, CTPS1, CTR9, CTSD, CTTN, CUX1, CUZD1, CWC15, CWF19L2, CXXC1, CXorf58, CYB561, CYB5A, CYB5D1, CYC1, CYCS, CYFIP2, CYLD, CYTH1, DAB2IP, DAD1, DAGLB, DAPK1, DAXX, DAZAP1, DBI, DBNL, DCAF8, DCC, DCDC2, DCP1A, DCTN1, DDAH1, DDOST, DDRGK1, DDX1, DDX17, DDX20, DDX21, DDX23, DDX39B, DDX3X, DDX4, DDX42, DDX46, DDX5, DDX6, DENND5B, DENND6B, DESI2, DGCR8, DGKQ, DHRS12, DHTKD1, DHX15, DHX35, DHX38, DHX58, DHX8, DHX9, DICER1, DIP2A, DIP2C, DIS3L, DISP1, DIXDC1, DLAT, DLC1, DLD, DLG2, DMAC2, DMD, DMRT2, DMXL1, DNA2, DNAAF3, DNAAF4, DNAH1, DNAH10, DNAH17, DNAH3, DNAH5, DNAH6, DNAH7, DNAH9, DNAI1, DNAJA1, DNAJA3, DNAJA4, DNAJB7, DNAJC1, DNAJC11, DNAJC2, DNAJC21, DNAJC25, DNAJC27, DNAJC3, DNAJC7, DNAJC8, DNAL4, DNALI1, DNLZ, DNM1, DNM3, DOC2B, DOCK1, DOCK3, DOCK7, DOCK9, DOHH, DOT1L, DPP3, DPP6, DPP9, DPYSL2, DPYSL3, DPYSL5, DRC1, DRC10, DRC11, DRC2, DRC4, DRC7, DSCAM, DST, DTNA, DTYMK, DUS2, DUSP10, DUSP11, DUSP14, DUSP15, DUSP6, DVL2, DYM, DYNC1H1, DYNC1I1, DYNC2H1, DYNLL1, DYNLRB2, DYNLT1, DYNLT2B, DYNLT4, DYRK1A, DYSF, E2F4, EBF3, ECE2, EDC4, EDF1, EEF1A1, EEF1B2, EEF1G, EEF2K, EEFSEC, EFCAB5, EFCAB6, EFHC1, EFR3B, EGFLAM, EGR1, EIF1AX, EIF1B, EIF2AK3, EIF2S2, EIF2S3, EIF3A, EIF3B, EIF3C, EIF3D, EIF3E, EIF3F, EIF3G, EIF3H, EIF3I, EIF3K, EIF3M, EIF4A3, EIF4E1B, EIF4G1, EIF4G2, EIF4G3, EIF4H, EIF5, EIF5A, EIF5AL1, EIF5B, EIPR1, ELAPOR2, ELMO2, ELOB, ELOVL3, ELOVL4, EMC1, EMC10, EMC2, EMC3, EMC4, EMC7, EMC9, EML1, ENO1, ENPP4, ENPP6, ENTPD1, ENY2, EP300, EPB41, EPB41L2, EPB41L3, EPC1, EPN2, EPRS1, EPS15L1, ERAL1, ERBB4, ERC1, ERGIC3, ERH, ERLIN2, ESD, ESF1, ETF1, ETFB, EWSR1, EXD2, EXO1, EXOC1, EXOC2, EXOC3, EXOSC7, EXOSC8, EXT1, EYA1, FAAH, FABP3, FABP7, FAF1, FAF2, FAM120B, FAM135A, FAM13A, FAM151B, FAM227B, FAM32A, FAM8A1, FARP2, FARS2, FARSA, FAT1, FAU, FBN2, FBXL20, FBXL4, FBXL7, FCGBP, FCHSD2, FERMT2, FEZ1, FGD4, FGFR1, FGFR1OP2, FGFR3, FGFR4, FGFRL1, FHIP1A, FHL2, FHL3, FITM2, FKBP15, FKBP1B, FKBP2, FKBP4, FKBP8, FLII, FLNA, FLOT1, FLOT2, FMNL2, FMR1, FNDC3A, FOXF1, FOXL1, FREM1, FRMD5, FRYL, FSCN1, FTCD, FTH1, FTSJ3, FXR2, FYN, FZD4, FZD5, GABARAP, GABRG3, GALNTL6, GALT, GANAB, GAPDH, GAPVD1, GAR1, GART, GATC, GATM, GCC1, GCC2, GCLC, GCLM, GCN1, GDI1, GET3, GFM1, GFPT2, GFRA1, GGT1, GHITM, GHSR, GID4, GK, GLDC, GLG1, GLIPR1, GLIPR1L1, GLIPR2, GLRA2, GLRA3, GLT1D1, GLUD1, GLUL, GMIP, GNA13, GNAL, GNAO1, GNAQ, GNAS, GNB4, GNG12, GNG7, GNPAT, GOLGA1, GOT1, GOT2, GPATCH1, GPATCH11, GPATCH3, GPATCH4, GPC4, GPC5, GPC6, GPCPD1, GPD1, GPD2, GPHN, GPI, GPR107, GPR158, GPX4, GRAMD1A, GRAMD1B, GRAP, GRHPR, GRIA1, GRIK2, GRIK3, GRIN1, GRIN3A, GRK2, GRK6, GRM5, GRN, GRPEL1, GSR, GSTM4, GTF2A2, GTF2B, GTF2E1, GTF2IRD2B, GTF3C3, GTF3C5, GTPBP1, GTPBP4, GYG1, GYG2, H2AC1, H2AC20, H3-3A, H4C1, HACD2, HADHA, HAGH, HCN1, HDAC2, HDHD5, HDLBP, HEATR5B, HEATR6, HECTD1, HELZ, HELZ2, HERC2, HERC3, HERPUD1, HEXB, HFM1, HINT2, HIP1, HK2, HM13, HMBS, HMCES, HMCN1, HMG20A, HMGB1, HMGB2, HNRNPA2B1, HNRNPD, HNRNPDL, HNRNPF, HNRNPL, HNRNPUL1, HPCAL1, HPGDS, HPRT1, HS2ST1, HS6ST1, HSBP1, HSD17B10, HSF1, HSP90AA1, HSP90B1, HSPA4L, HSPA5, HSPA8, HSPA9, HSPD1, HSPE1, HSPE1-MOB4, HSPG2, HSPH1, HTR1A, HTT, HUWE1, HYDIN, HYPK, IAH1, IDE, IDH2, IFT140, IFT172, IFT74, IGFALS, IGFBP7, IGHMBP2, IKBKE, ILK, ILKAP, IMPA2, IMPDH1, INHBE, INO80, INPP1, INPP5A, INPP5B, INPP5F, INSR, INTS1, INTS6L, IPMK, IPO5, IPO7, IQUB, ISCU, ITGA5, ITGA8, ITGB1, ITPR1, ITSN1, IVNS1ABP, IWS1, JADE1, JAG1, JMJD4, JMJD6, JPH3, KARS1, KAT5, KAT8, KCMF1, KCNA1, KCNA2, KCNAB2, KCND1, KCND2, KCNH3, KCNH7, KCNH8, KCNIP2, KCNMA1, KCNN3, KCTD16, KDELR2, KDM1A, KDM1B, KDM2B, KDM3A, KDM5D, KDM6A, KEAP1, KHDRBS2, KHNYN, KHSRP, KIAA0513, KIAA0825, KIF15, KIF17, KIF19, KIF1A, KIF1B, KIF26A, KIF27, KIF2A, KIF3A, KIF3B, KIF5B, KIRREL3, KLC2, KLKB1, KMT2C, KMT5A, KPNA4, KRR1, KRTCAP2, L2HGDH, LACTB2, LAMA1, LAMB1, LAMC1, LARP1, LARP1B, LARS1, LASP1, LBR, LCMT2, LDAH, LDB1, LDLRAP1, LEF1, LEMD3, LENG8, LEO1, LETM1, LGSN, LHPP, LIFR, LIMD1, LIMS1, LIN37, LIN54, LIN7B, LIN9, LMAN1, LMF2, LMNA, LMX1A, LNX2, LONP1, LOXHD1, LPCAT1, LPCAT2, LPIN3, LRBA, LRGUK, LRIG2, LRP4, LRRC45, LRRC47, LRRC59, LRRCC1, LRRFIP2, LRRIQ3, LRRK2, LRWD1, LSM1, LSM14A, LTA4H, LTK, LTN1, LUC7L, LUC7L3, LYPLA1, LZIC, LZTFL1, MACF1, MACO1, MADD, MAEA, MAGOHB, MAN2A1, MAN2C1, MANF, MAP2K4, MAP3K1, MAP3K11, MAP3K2, MAP3K3, MAP3K4, MAP3K5, MAP3K7, MAP4K5, MAPK10, MAPK11, MAPK13, MAPK3, MAPK7, MAPKBP1, MAPRE1, MARCHF5, MARK2, MARK3, MAT2A, MAX, MBD3, MBLAC1, MBOAT2, MBOAT7, MCAT, MCC, MCCC2, MCEE, MCM2, MCM6, MDH1, MDH2, MDN1, ME1, ME3, MED23, MEIS2, METAP2, METTL14, METTL25, MFAP1, MFN1, MFN2, MGST3, MIB1, MICOS10, MIEN1, MIF, MIMS1, MINDY1, MLH1, MLX, MMAB, MMACHC, MMADHC, MMP19, MMS19, MMUT, MNAT1, MNS1, MOK, MORC2, MORF4L1, MORN3, MOV10L1, MPDZ, MPP2, MPP7, MPPED1, MRAS, MRC1, MRC2, MROH1, MRPL12, MRPL15, MRPL17, MRPL18, MRPS16, MRPS18C, MRPS25, MRPS35, MRPS5, MRPS6, MRPS9, MSH4, MSI1, MSI2, MSN, MT-CO1, MT-CO2, MT-ND2, MT-ND4, MT-ND5, MTA3, MTHFD1, MTOR, MTRFR, MTSS2, MVP, MYCBP, MYCBP2, MYEF2, MYG1, MYH11, MYL1, MYL12B, MYL6B, MYL9, MYLK, MYO15A, MYO1E, MYO6, MYO7A, MYOF, NAA15, NAA20, NAA40, NAA50, NACA, NALCN, NAP1L1, NAPEPLD, NARS1, NAV2, NBEAL1, NCAM1, NCAPD2, NCAPH, NCK2, NCKAP1, NCKIPSD, NCLN, NCOA5, NCOR1, NCSTN, NDRG1, NDUFA10, NDUFA12, NDUFA13, NDUFA2, NDUFA6, NDUFA8, NDUFA9, NDUFAF3, NDUFAF7, NDUFB5, NDUFB8, NDUFB9, NDUFS1, NDUFS4, NDUFS5, NDUFS7, NDUFV1, NDUFV2, NEDD4L, NEDD8, NEK1, NEK7, NEK8, NELL2, NEMF, NEO1, NETO2, NEURL1B, NF1, NFAT5, NFIX, NFX1, NGEF, NIM1K, NIPBL, NIPSNAP1, NISCH, NKX2-4, NKX6-1, NLGN4X, NME1, NME2, NME8, NNT, NOG, NOMO2, NOP10, NOP56, NOSTRIN, NOTCH2, NPEPPS, NPHP1, NPR1, NPR2, NPTN, NR5A2, NR6A1, NRBP2, NRXN1, NSA2, NSD1, NSF, NTAN1, NTMT1, NTN1, NUB1, NUBP2, NUCB1, NUCLEOLIN, NUDC, NUDCD1, NUDCD3, NUDT18, NUDT9, NUP205, NUP210, NUP50, NVL, ODAD2, ODAD3, ODAD4, ODC1, OGA, OGDHL, OGFR, OGT, OLA1, OMA1, ONECUT1, OPLAH, ORAI2, ORMDL3, OSBP2, OSBPL2, OSBPL9, OTOF, OTUD5, OTUD7B, OXA1L, OXCT1, P2RX4, P4HB, PA2G4, PABPC4, PACRG, PACS1, PAFAH1B1, PAK1, PAK3, PAM, PAN3, PAPSS2, PARP2, PARP3, PARVB, PBRM1, PBX3, PC, PCCA, PCCB, PCDH1, PCDH11X, PCDH11Y, PCDH9, PCDHB10, PCK1, PCK2, PCSK1, PCSK2, PCSK5, PDCD11, PDCD4, PDE2A, PDE4D, PDE7A, PDE8A, PDHB, PDIA3, PDIA5, PDK2, PDLIM3, PDP2, PDPK1, PDS5B, PDZRN4, PELI2, PELO, PFAS, PFDN2, PFDN4, PFDN6, PGBD3, PGD, PGK1, PGLYRP2, PGM1, PGRMC2, PHACTR4, PHB1, PHF10, PHF7, PHKB, PHTF2, PI16, PI4KA, PI4KB, PICK1, PIEZO2, PIGP, PIGT, PIGU, PIK3C3, PIK3R1, PIM1, PIP4P2, PITPNA, PIWIL1, PKD1L2, PKD2, PKD2L1, PKM, PKN2, PLAC8, PLAC8L1, PLCB4, PLCE1, PLCG1, PLCXD3, PLEKHH2, PLEKHM3, PLK1, PLOD1, PLOD3, PLPP1, PLPP6, PLSCR1, PLXNB2, PNKP, PNPLA7, POGK, POLA1, POLG, POLH, POLR2A, POLR2B, POLR2K, POLRMT, POR, POU6F2, PPAT, PPEF1, PPFIA1, PPFIA2, PPFIBP1, PPIB, PPIG, PPM1A, PPM1K, PPME1, PPP1CA, PPP1R12B, PPP1R16B, PPP1R3B, PPP2CA, PPP2R1A, PPP2R2A, PPP3CA, PPP3R1, PPP4R3A, PRC1, PRCP, PRDX2, PRDX3, PRDX5, PRELID3B, PRKAA2, PRKACA, PRKAG1, PRKAR1B, PRKAR2A, PRKCA, PRKCE, PRKCI, PRKCSH, PRKDC, PRKG1, PRMT1, PRMT8, PRP4K, PRPF19, PRPF38A, PRPF38B, PRPF6, PRPF8, PRPS1, PRSS12, PRUNE1, PRXL2B, PSD3, PSENEN, PSMA4, PSMB1, PSMB4, PSMB7, PSMC2, PSMC3, PSMC4, PSMC5, PSMC6, PSMD1, PSMD12, PSMD13, PSMD14, PSMD3, PSMD4, PSME4, PTBP1, PTCH1, PTK7, PTP4A1, PTP4A3, PTPN23, PTPN4, PTPN9, PTPRN2, PTPRS, PTRH2, PTS, PURA, PYGM, QDPR, QKI, QPCT, QPRT, R3HCC1L, RAB11A, RAB11FIP3, RAB11FIP4, RAB1A, RAB24, RAB28, RAB2A, RAB39B, RAB3C, RAB4A, RAB7A, RAB8A, RABGAP1L, RAC1, RAC2, RACK1, RAD23A, RAD50, RAD54L2, RAF1, RALA, RALGAPA1, RAN, RANBP10, RAP1B, RAPH1, RARS1, RASGRF1, RASSF1, RASSF5, RASSF8, RBBP5, RBBP6, RBBP7, RBCK1, RBM10, RBM17, RBM18, RBM22, RBM25, RBM34, RBM39, RBM4, RBM8A, RBPMS, RBSN, RBX1, RCBTB2, RCC1, RCN1, RCN2, RECQL, RECQL5, REEP6, REV1, REV3L, RGS5, RGS7, RHOA, RIBC2, RIC1, RIGI, RIIAD1, RILPL1, RIMS2, RIPOR2, RMDN1, RMND1, RMND5A, RNASEH1, RNF113A, RNF123, RNF14, RNF150, RNF2, RNF217, RNF31, RNF40, ROBO3, ROCK2, ROGDI, ROR1, RPAP1, RPGRIP1L, RPIA, RPL11, RPL12, RPL13, RPL13A, RPL17, RPL18, RPL18A, RPL19, RPL21, RPL22, RPL23, RPL23A, RPL24, RPL26, RPL27, RPL27A, RPL28, RPL29, RPL3, RPL30, RPL31, RPL32, RPL35A, RPL36, RPL36A, RPL37A, RPL38, RPL39, RPL5, RPL6, RPL7, RPL7A, RPL8, RPL9, RPLP0, RPLP1, RPLP2, RPN1, RPN2, RPS10, RPS11, RPS12, RPS13, RPS14, RPS15, RPS15A, RPS16, RPS17, RPS19, RPS2, RPS20, RPS21, RPS23, RPS25, RPS28, RPS3, RPS3A, RPS4Y1, RPS5, RPS6KB1, RPS6KB2, RPS7, RPS8, RPS9, RPSA, RPUSD2, RRM1, RRS1, RSBN1L, RSPH1, RSPH14, RSPH3, RSPH4A, RSPH6A, RSPH9, RSRC2, RSU1, RTF1, RTN1, RUNDC1, RUNDC3B, RUSF1, RUVBL1, RUVBL2, RXRA, RYK, RYR2, SAAL1, SAP18, SAR1A, SARAF, SARDH, SARM1, SARNP, SART1, SART3, SAXO2, SBF2, SCAMP1, SCAP, SCAPER, SCFD1, SCGN, SCLT1, SCNN1A, SCO1, SCYL1, SDAD1, SDCBP, SDHA, SDHB, SDHC, SDHD, SDR16C5, SDR39U1, SDSL, SEC11C, SEC13, SEC24A, SEC24C, SEC31A, SEC61B, SEC61G, SEL1L, SEL1L3, SELENOF, SELENOM, SELENOO, SELENOT, SELENOW, SENP7, SEPHS1, SEPTIN11, SEPTIN4, SEPTIN7, SERP2, SET, SETD2, SETMAR, SF1, SF3A1, SF3A2, SF3A3, SF3B1, SF3B2, SF3B3, SF3B5, SF3B6, SFRP2, SFRP5, SFSWAP, SFT2D1, SGSM1, SGTB, SH3GLB1, SH3KBP1, SHANK3, SIDT1, SIK2, SIN3A, SIRT5, SIRT6, SKI, SKP1, SLC12A5, SLC12A9, SLC13A5, SLC15A2, SLC17A5, SLC20A1, SLC25A10, SLC25A12, SLC25A30, SLC25A51, SLC26A11, SLC2A3, SLC30A2, SLC30A6, SLC30A9, SLC35B2, SLC35E1, SLC35F5, SLC38A11, SLC38A7, SLC38A9, SLC39A1, SLC39A7, SLC40A1, SLC46A3, SLC47A1, SLC47A2, SLC4A1, SLC4A10, SLC4A11, SLC60A1, SLC6A3, SLC6A5, SLC8B1, SLC9A6, SLC9A8, SLC9B2, SLIT3, SLMAP, SLU7, SMAD3, SMAD4, SMARCA1, SMARCA4, SMARCA5, SMARCAD1, SMARCB1, SMARCC2, SMARCD1, SMC1A, SMC3, SMC4, SMDT1, SMG6, SMIM14, SMPD4, SMYD1, SNAP25, SND1, SNRNP200, SNRNP70, SNRPB, SNRPC, SNRPD2, SNRPD3, SNRPF, SNTB1, SNW1, SNX12, SNX2, SNX27, SNX32, SNX4, SOAT1, SOCS7, SOD2, SORT1, SOX2, SPAG1, SPAG17, SPAST, SPCS1, SPCS2, SPCS3, SPECC1L, SPEF2, SPEN, SPG7, SPINT3, SPON1, SPTAN1, SPTBN1, SPTLC1, SRCAP, SRGAP1, SRGAP3, SRP68, SRP72, SRPK3, SRPRA, SRPRB, SRRT, SRSF1, SRSF10, SRSF4, SRSF6, SSR1, SSR2, SSR3, SSRP1, ST13, STAM2, STIM1, STIP1, STK10, STK11, STK24, STK3, STK36, STK38L, STK4, STOM, STOML3, STRIP1, STRN, STT3A, STUM, STX17, STX5, STXBP1, STXBP2, STXBP5, SUCLA2, SUCLG2, SUFU, SUGP1, SUGT1, SUOX, SUPT16H, SUPT5H, SUPT6H, SUZ12, SVIL, SVOPL, SYAP1, SYDE2, SYK, SYMPK, SYN2, SYNGR1, SYNGR2, SYP, SYT1, SYT11, SYT14, SYVN1, TAF1, TAGLN3, TAOK1, TAOK2, TARDBP, TBC1D13, TBC1D30, TBC1D31, TBCA, TBCD, TBCEL, TCF4, TCHP, TCP1, TDRD9, TDRKH, TECR, TEKT1, TEKT2, TEKT3, TEKT4, TENM2, TENT4A, TENT5C, TENT5D, TEP1, TEX2, TEX261, TEX9, TF, TFIP11, TH, THOC1, THOC2, TIA1, TIGD1, TIGD6, TIGD7, TIMCC, TIMM8B, TIPE1, TKT, TLCD5, TLE3, TLE4, TLL2, TLN1, TLN2, TM2D1, TM9SF4, TMBIM1, TMED10, TMED2, TMED4, TMED7, TMEM107, TMEM129, TMEM143, TMEM147, TMEM14C, TMEM184C, TMEM222, TMEM258, TMEM39A, TMEM50B, TMEM65, TMEM8B, TMPRSS2, TMPRSS9, TNFAIP8, TNIK, TNKS, TNPO1, TNS1, TOB2, TOGARAM1, TOMM20, TOMM40, TOMM70, TOP1, TOP2A, TP63, TPD52L2, TPGS1, TPI1, TPK1, TPM1, TPM3, TPR, TPRG1, TPT1, TRA2A, TRA2B, TRABD, TRAF2, TRAF3, TRAF4, TRAF5, TRAF6, TRAF7, TRAM1, TRAP1, TRAPPC10, TRAPPC11, TRHDE, TRIM56, TRIM9, TRIO, TRIP11, TRIP12, TRMT1L, TRMU, TRPA1, TRPC6, TRPM2, TRPM3, TRPT1, TSFM, TSGA10, TSPAN11, TSPAN17, TSPAN3, TSPAN6, TSPAN9, TSPOAP1, TSTD1, TTBK1, TTC14, TTC17, TTC38, TTC5, TTC7B, TTI1, TTLL8, TTN, TUBA1A, TUBA1C, TUBB4B, TUFM, TUSC3, TXLNA, TXN, TXNDC11, TXNDC9, TXNRD1, TXNRD2, U2AF1, U2AF2, U2SURP, UBA1, UBA52, UBA6, UBAC1, UBB, UBE2B, UBE2D2, UBE2D3, UBE2D4, UBE2G1, UBE2G2, UBE2I, UBE2L3, UBE2M, UBE2N, UBE2V1, UBE2Z, UBE3B, UBE4A, UBL3, UBL5, UBR2, UBR3, UBR4, UBR5, UBTD2, UBXN4, UCHL3, UCHL5, UFC1, UFL1, UFM1, ULK2, UMPS, UNC13B, UNC45A, UNC50, UNC5A, UNC5B, UNC5D, UNC80, UNG, UPF2, UPF3B, UQCC1, UQCC5, UQCRC1, UQCRFS1, UQCRQ, UROS, USP14, USP2, USP3, USP46, USP48, USP5, USP6NL, USP7, UTP14A, UTP20, VAPA, VAV2, VBP1, VCL, VCP, VDAC1, VDAC2, VMP1, VPS11, VPS13C, VPS28, VPS29, VPS35, VPS37C, VPS45, VPS4A, VPS50, VPS51, VWA3A, VWA3B, VWA5A, WAPL, WASF2, WASHC4, WASL, WDFY3, WDR44, WDR45B, WDR46, WDR47, WDR49, WDR5, WDR7, WDR70, WDR81, WDR82, WDR83OS, WDR86, WLS, WNK1, WNT4, WSB1, WWOX, XBP1, XIRP2, XPA, XPO4, XRCC5, XRN1, XRN2, XYLB, YBX2, YBX3, YIF1B, YIPF3, YIPF4, YME1L1, YPEL5, YTHDC1, YTHDF2, YWHAE, YWHAZ, ZBED5, ZBED8, ZC2HC1A, ZC3H12C, ZC3H15, ZDHHC2, ZDHHC3, ZDHHC4, ZFAND5, ZFR, ZFYVE26, ZGPAT, ZMPSTE24, ZMYM2, ZMYND11, ZMYND8, ZNF207, ZNF226, ZNF236, ZNF333, ZNF346, ZNF384, ZNF878, ZNFX1, ZNRD2, ZRANB1, ZRANB2, ZRSR2
